Paper: PMC12325793
Source: Rummagene, which extracts columns of genes from supplementary tables. Genes are given as human symbols even where the study used another organism, and not in the table's order.

Column: 41598_2025_4557_MOESM1_ESM.xlsx-Table_S3-Unnamed_1
Genes (1164): ABCA13, ABCA4, ABCB1, ABCC4, ABCC8, ABLIM1, ABLIM2, ABTB2, ABTB3, ACO1, ACOT12, ACOT6, ACOXL, ACSM5, ACSS1, ACTG1, ACTL8, ACTN4, ACYP2, ADAM12, ADAM8, ADAMTS16, ADAMTS17, ADAMTS18, ADAMTS2, ADAMTS6, ADAMTSL1, ADARB2, ADCY2, ADCY7, ADCYAP1R1, ADGB, ADGRA3, ADGRD1, ADGRL2, ADGRL3, ADIRF, ADRA1A, AEBP2, AGBL4, AGL, AHI1, AIG1, AJAP1, AKAP19, AKAP6, AKNA, ALAD, ALCAM, ALDH1A2, ALDH2, ALK, ALOX5, ALPK1, ALPK2, ANK2, ANKIB1, ANKRD30A, ANKRD44, ANKRD55, ANKUB1, ANO2, ANO3, ANO4, ANXA4, ANXA6, AOAH, AOPEP, APBB2, APEX1, APOB, APOH, APTX, AREL1, ARFGEF3, ARHGAP15, ARHGAP24, ARHGAP26, ARHGAP44, ARHGAP8, ARHGDIB, ARHGEF28, ARHGEF38, ARHGEF7, ARL15, ARMH3, ARNT2, ARSB, ASAP2, ASB18, ASB4, ASIC2, ASPH, ASTN2, ASXL3, ATG16L1, ATP13A4, ATP1B1, ATP2B1, ATP2B2, ATP8B4, ATXN2, ATXN7L1, AUH, AUTS2, AXDND1, BACH1, BARHL2, BARX1, BBS10, BBS9, BCAR3, BCAS3, BCAS4, BCL11B, BEGAIN, BFSP1, BMPR1B, BNIPL, BRD2, BRI3BP, BRINP3, BTBD9, BTN2A2, BTNL2, BTRC, C19orf81, C1QTNF9, C1orf141, C1orf21, C3, C8orf34, C8orf74, C9, CA10, CACNA1C, CACNA1D, CACNA1E, CACNA1S, CACNA2D1, CACNA2D3, CACNB2, CACNG2, CACNG5, CADPS, CALD1, CALN1, CAMK1D, CAMK2B, CAMSAP2, CAMTA1, CAPN13, CARMIL1, CASR, CATSPERB, CAV2, CBLC, CCBE1, CCDC102B, CCDC6, CCHCR1, CCM2, CCNB1IP1, CCNT2, CCSER1, CD109, CD22, CD27, CD274, CD34, CD36, CD40, CDC42BPA, CDH12, CDH13, CDH20, CDH4, CDH8, CDIN1, CDK14, CDKAL1, CDRT4, CDSN, CDYL, CECR2, CELF2, CELF4, CENPT, CEP112, CEP164, CERS6, CFAP299, CFAP44, CFAP61, CHD2, CHLSN, CHN2, CHRM3, CHST11, CHST8, CHUK, CIB4, CIPC, CLCN1, CLDN11, CLEC10A, CLIC4, CLNS1A, CLSTN2, CMIP, CMTM8, CMYA5, CNBD1, CNIH3, CNKSR3, CNOT11, CNPY1, CNTN4, CNTN5, CNTNAP2, COBL, COBLL1, COL11A2, COL13A1, COL14A1, COL17A1, COL21A1, COL22A1, COL24A1, COL25A1, COL4A2, COL4A3, COMMD10, CPE, CPEB4, CPNE4, CPNE9, CPS1, CRACD, CRB1, CREB5, CRIM1, CRIPT, CROT, CSGALNACT1, CSMD1, CSMD2, CSRNP3, CTDSPL, CTIF, CTNNA2, CTNNA3, CTNND2, CUX2, CWC15, CWC27, CXCL13, CXCR2, CYP2B6, CYP2J2, CYSTM1, DAAM2, DAB1, DAPK1, DCC, DCDC2, DDX4, DENND1A, DGKB, DGKG, DHCR7, DHX16, DHX9, DIP2C, DLC1, DLG2, DLG5, DLGAP1, DLGAP2, DLX5, DNAH11, DNAH2, DNAH8, DNER, DNMT3A, DOCK1, DOCK4, DOCK5, DOCK8, DOCK9, DOK6, DPF3, DPH6, DPP6, DRAXIN, DSCAM, DSCAML1, DTWD2, DXO, DYNC1I1, DYNC2H1, DYNC2LI1, DYRK1A, DYRK4, DYSF, DZANK1, DZIP3, EBF2, ECHS1, EDARADD, EEPD1, EGFR, EGLN3, EHBP1, EHD4, EHMT1, EIF2AK1, EIF2B5, ELAVL2, ELMO1, ELOVL5, EMCN, EML6, ENOX1, ENPP2, EPDR1, EPHA5, EPHA6, EPHB1, EPHB2, EPHX1, ERAP2, ERBB4, ERC2, ERG, ERI1, ESF1, ESR1, ETS1, ETV6, EVC2, EXOC4, EYA1, EYA4, EYS, FABP6, FAM107B, FAM110B, FAM114A1, FAM222B, FAM81A, FAR2, FARP1, FARS2, FAT4, FBXL7, FBXO47, FER, FEZ2, FGD4, FGF12, FGF5, FGFR1OP2, FGFR2, FGGY, FHIT, FHL2, FHOD3, FIP1L1, FKBPL, FLG2, FLI1, FLT4, FMN1, FMN2, FMNL2, FMO5, FNDC3B, FOCAD, FOXJ2, FOXN3, FOXP1, FOXP2, FRAS1, FREM1, FRMD3, FRMD4A, FRMD4B, FRMD5, FRMD6, FRY, FSTL5, FTO, GABBR1, GABRB2, GABRB3, GALNT1, GALNT16, GALNT17, GALNT18, GALNT2, GALNTL6, GAP43, GAREM1, GARNL3, GAS7, GASK1B, GBF1, GDAP2, GFOD2, GFRA1, GHRHR, GLCCI1, GLCE, GLDN, GLIS1, GLIS3, GLP1R, GLRA3, GMDS, GNA14, GOLPH3, GPC5, GPC6, GPR141, GPR156, GPR183, GRAMD1B, GRAMD2B, GRHL2, GRID1, GRID2, GRID2IP, GRIK1, GRIK4, GRIN2B, GRIP1, GRK5, GRM1, GRM3, GRM7, GRM8, GSG1L, GSG1L2, GTF2IRD1, H2AC6, HACD1, HACD4, HBE1, HBG2, HDAC9, HDC, HEBP2, HECTD4, HECW1, HERC3, HFE, HIP1, HIVEP1, HIVEP3, HK1, HLA-DPB1, HLA-DRA, HMCN2, HMGB1, HPSE2, HS3ST2, HS3ST3A1, HS3ST4, HSD17B4, HSPA1L, HUS1, ICA1, ID3, IDH1, IER3, IGF1R, IGF2BP2, IGFBP7, IL12RB2, IL23R, IL2RA, IL5RA, IL7, IMPG1, INPP4B, INPP5A, INSC, IQGAP2, IRAK2, ISM2, ITGB6, ITPR1, ITPR2, ITPR3, JAKMIP1, JAM2, JAZF1, JCAD, KALRN, KAZN, KCNAB1, KCNG2, KCNH1, KCNIP1, KCNIP4, KCNJ3, KCNJ5, KCNMA1, KCNMB2, KCNQ1, KCNQ2, KCNQ3, KCTD1, KCTD16, KDF1, KHDRBS2, KIAA0825, KIAA1217, KIAA1958, KICS2, KIF16B, KIF17, KIF21A, KIF24, KIF26B, KIRREL1, KIRREL3, KLHL22, KLHL36, KMT2B, KSR2, L3MBTL3, L3MBTL4, LAMA1, LAMA2, LARGE1, LDB2, LDHC, LDLRAD4, LHFPL3, LIFR, LIMCH1, LINGO2, LIPA, LIPC, LMNTD1, LMO1, LNPK, LNX1, LOXL1, LPCAT1, LPP, LRBA, LRCH1, LRFN2, LRIG1, LRMDA, LRP1B, LRP3, LRRC4C, LRRK2, LRRTM4, LSAMP, LTBP1, LUZP2, LVRN, LY6G6F, LY6G6F-LY6G6D, LY86, LYPD6, LYSMD2, MACF1, MACROD2, MAGI1, MAGI2, MAL2, MALRD1, MAP3K13, MAP3K20, MAPK8, MAPK9, MARCHF1, MARCHF4, MARCHF8, MAST4, MCAM, MCC, MDC1, MDGA2, MDN1, MECOM, MED12L, MED13, MEIS2, MESP2, MFAP3, MGAT5, MGAT5B, MGLL, MICA, MKLN1, MN1, MNAT1, MOB3B, MOGAT2, MPI, MPZL1, MROH2A, MROH9, MRPL33, MRPS22, MRPS6, MSI2, MSR1, MTFR1, MTHFD1L, MTHFD2L, MTHFR, MTMR7, MTSS1, MTUS2, MUC22, MUL1, MYH11, MYH13, MYH9, MYLK, MYO16, MYO18A, MYO18B, MYO1D, MYO1H, MYO3B, MYO5B, MYO7B, MYRIP, NAALADL2, NALCN, NALF1, NAPA, NAT1, NAV1, NAV2, NAV3, NBEA, NCAM1, NCAM2, NCKAP5, NCSTN, NDUFAF6, NECAB2, NECTIN1, NEDD4L, NEDD9, NEK10, NEK11, NELL1, NEO1, NEU1, NEURL1B, NFIA, NFIB, NFKBIB, NIPSNAP2, NKAIN2, NLGN1, NLRP14, NLRP2, NLRP9, NMNAT2, NOS1AP, NOSTRIN, NPAS2, NPAS3, NREP, NRG1, NRN1L, NRP1, NRXN1, NRXN3, NSG2, NSMCE2, NTF3, NTM, NTRK3, NUAK2, NUTF2, NXN, OBSCN, OGDH, OPCML, OR1Q1, OR2B3, OR4D6, OR5A1, OR5V1, OSBPL10, OSBPL3, P4HA3, PAK5, PALLD, PALM2AKAP2, PAPLN, PAPPA, PARD3B, PARP12, PARVA, PATJ, PAX5, PCBP3, PCDH15, PCDH7, PCDH9, PCLO, PCNX2, PCOLCE2, PCSK5, PCSK6, PDAP1, PDE10A, PDE11A, PDE1A, PDE1C, PDE3A, PDE4B, PDE4D, PDE7A, PDGFRL, PDK4, PDLIM2, PDSS2, PDZD2, PDZRN3, PEX13, PEX3, PEX6, PFDN1, PGCKA1, PHACTR2, PHACTR3, PHF12, PHF21B, PHLPP1, PHRF1, PIBF1, PIEZO2, PIGS, PIK3C2G, PKD1L1, PKHD1, PKNOX2, PLA2G4C, PLAG1, PLCB1, PLCB4, PLCE1, PLCG2, PLCL1, PLCL2, PLD5, PLEKHA1, PLEKHA5, PLEKHA7, PLEKHG1, PLEKHH2, PLXDC2, PLXNA2, PLXNA4, PLXNC1, PMS1, PNKP, POMT2, POU5F1, PPARGC1B, PPFIA2, PPIE, PPM1H, PPP1R18, PPP2R2B, PPP2R5D, PRDM16, PRDM2, PREX1, PREX2, PRICKLE2, PRKAG2, PRKCA, PRKCE, PRKCH, PRKD1, PRKG1, PRKN, PRLR, PRMT3, PRMT8, PRR5-ARHGAP8, PRR5L, PRSS23, PRUNE2, PSD3, PSKH1, PSORS1C1, PSORS1C2, PTCHD4, PTGER3, PTH2R, PTPN5, PTPRD, PTPRG, PTPRM, PTPRN2, PTPRO, PTPRS, PTPRT, PXDN, PXDNL, PZP, RAB31, RABGAP1, RAD51B, RAD9B, RAI14, RALGAPA2, RALGAPB, RALYL, RANBP10, RANBP17, RAP1GAP2, RAPGEF4, RARB, RASGEF1B, RASGEF1C, RBAK-RBAKDN, RBFOX1, RBFOX3, RBM47, RBMS3, RBPJ, RCAN2, REC114, RELN, RELT, RFC3, RGS5, RGS6, RGS7, RHOJ, RHOU, RICTOR, RIMBP2, RIN3, RINT1, RIPOR2, RIT2, RMDN2, RNF11, RNF111, RNF13, RNF130, RNF150, RNF220, RNF5, RNFT2, ROBO2, ROR1, ROR2, RORA, RP1L1, RPH3A, RPH3AL, RPS6KA2, RPTOR, RSF1, RTKN2, RTN4, RUNX1, RYR2, RYR3, SACK1G, SALL1, SAMD12, SAMD4A, SARS2, SBSPON, SCAMP2, SCARF2, SCMH1, SCML4, SCN2A, SCUBE1, SDK1, SDK2, SDR16C5, SDS, SDSL, SEC13, SEMA3A, SEMA4D, SEMA5A, SEMA6D, SERF2, SERPINB9, SETBP1, SETD1B, SETX, SEZ6L, SFRP4, SFT2D2, SGCD, SGCG, SGCZ, SGK1, SGMS1, SGSM1, SH2B3, SH3RF1, SH3TC2, SHANK2, SHISA6, SHISA9, SHMT1, SHTN1, SINHCAF, SIPA1L1, SKIC2, SLAMF7, SLC12A8, SLC13A3, SLC15A1, SLC15A5, SLC16A10, SLC17A1, SLC17A3, SLC22A10, SLC22A16, SLC24A3, SLC25A37, SLC25A4, SLC26A9, SLC27A6, SLC28A1, SLC28A3, SLC30A10, SLC35D4, SLC35F3, SLC38A9, SLC39A11, SLC43A2, SLC4A4, SLC66A2, SLC6A3, SLC8A1, SLC8A3, SLC9A2, SLC9A9, SLCO1B3, SLCO1B3-SLCO1B7, SLIT1, SLIT2, SLIT3, SLMAP, SMAD3, SMARCA2, SMIM28, SND1, SNTG2, SNX19, SNX29, SOBP, SORBS1, SORBS2, SORCS1, SORCS2, SORT1, SOX5, SPAG16, SPATA13, SPATA17, SPC24, SPECC1L, SPNS3, SPOCK1, SPTB, SRGAP1, SRGAP3, SRPK2, SSBP3, SSR3, ST6GALNAC3, STAC, STAU2, STIM1, STK3, STK32A, STOX2, STX8, SUGCT, SULT1E1, SULT2B1, SV2B, SVEP1, SVIL, SYN3, SYNC, SYNE1, SYNE2, SYNGAP1, SYT1, SYT3, TAB1, TAF5, TAFA1, TALDO1, TARBP1, TASP1, TBC1D5, TBC1D9, TBCK, TBXAS1, TCEANC2, TCF19, TCF7L2, TCHP, TDRD9, TEAD1, TEKT5, TENM2, TENM3, TENM4, TENT5A, TFDP2, TFPT, TG, TGM4, THBS2, THRB, THSD4, THSD7B, TIAM2, TINAG, TLE1, TMEFF2, TMEM108, TMEM131, TMEM132B, TMEM132C, TMEM132D, TMEM192, TMEM217, TMEM273, TMEM51, TMEM9, TMTC1, TMTC2, TNFRSF10A, TNIK, TNRC18, TNS1, TNS3, TOX, TP63, TPD52, TPH2, TRAF3, TRAF5, TRAPPC8, TRAPPC9, TRDN, TRIM10, TRIM15, TRIM2, TRIM22, TRIM26, TRIM31, TRIM38, TRIM5, TRMT9B, TRPM3, TRPM8, TSBP1, TSEN2, TSHZ2, TSPAN9, TTBK1, TTC9, TTI2, TTK, TTLL11, TUBGCP2, TUSC3, TVP23C, TVP23C-CDRT4, TYW1, UBASH3B, UBE2H, UBE3D, UFC1, UNC13C, UNC5C, UNC5D, UPB1, UQCC2, USH2A, USP12, USP13, UVRAG, VARS1, VAV3, VDAC2, VEGFC, VIT, VPS13C, VWA5A, VWA8, VWC2, WASF3, WDR27, WDR3, WDR64, WFDC1, WFS1, WLS, WNT11, WNT3, WSCD1, WWOX, XIRP2, XKR4, XPO7, XRCC4, XYLT1, ZBTB16, ZBTB18, ZBTB20, ZBTB7C, ZC2HC1A, ZC3H12C, ZDBF2, ZFAT, ZFHX3, ZFP37, ZFPM2, ZHX2, ZKSCAN8, ZMAT4, ZMIZ1, ZNF165, ZNF184, ZNF311, ZNF385D, ZNF391, ZNF416, ZNF439, ZNF441, ZNF511, ZNF608, ZNF652, ZNF746, ZNF800, ZNF804B, ZSCAN16, ZSCAN31, ZYG11A

Column: 41598_2025_4557_MOESM1_ESM.xlsx-Table_S3-Unnamed_7
Genes (1167): ABCA13, ABCA4, ABCB1, ABCC4, ABCC8, ABLIM1, ABLIM2, ABTB2, ABTB3, ACO1, ACOT12, ACOT6, ACOXL, ACSM5, ACSS1, ACTG1, ACTL8, ACTN4, ACYP2, ADAM12, ADAM8, ADAMTS16, ADAMTS17, ADAMTS18, ADAMTS2, ADAMTS6, ADAMTSL1, ADARB2, ADCY2, ADCY7, ADCYAP1R1, ADGB, ADGRA3, ADGRD1, ADGRL2, ADGRL3, ADIRF, ADRA1A, AEBP2, AGBL1, AGBL4, AGL, AHI1, AIG1, AJAP1, AKAP19, AKAP6, AKNA, ALAD, ALCAM, ALDH1A2, ALDH2, ALK, ALOX5, ALPK1, ALPK2, ANK2, ANKIB1, ANKRD30A, ANKRD44, ANKRD55, ANKUB1, ANO2, ANO3, ANO4, ANTXRL, ANXA4, ANXA6, AOAH, AOPEP, APBB2, APEX1, APOB, APOH, APTX, AREL1, ARFGEF3, ARHGAP15, ARHGAP24, ARHGAP26, ARHGAP44, ARHGAP8, ARHGDIB, ARHGEF28, ARHGEF38, ARHGEF7, ARL15, ARMH3, ARNT2, ARSB, ASAP2, ASB18, ASB4, ASIC2, ASPH, ASTN2, ASXL3, ATG16L1, ATP13A4, ATP1B1, ATP2B1, ATP2B2, ATP8B4, ATXN2, ATXN7L1, AUH, AUTS2, AXDND1, BACH1, BARHL2, BARX1, BBS10, BBS9, BCAR3, BCAS3, BCAS4, BCL11B, BEGAIN, BFSP1, BMPR1B, BNIPL, BRD2, BRI3BP, BRINP3, BTBD9, BTN2A2, BTNL2, BTRC, C19orf81, C1QTNF9, C1orf141, C1orf21, C3, C8orf34, C8orf74, C9, CA10, CACNA1C, CACNA1D, CACNA1E, CACNA1S, CACNA2D1, CACNA2D3, CACNB2, CACNG2, CACNG5, CADPS, CALD1, CALN1, CAMK1D, CAMK2B, CAMSAP2, CAMTA1, CAPN13, CARMIL1, CASR, CATSPERB, CAV2, CBLC, CCBE1, CCDC102B, CCDC6, CCHCR1, CCM2, CCNB1IP1, CCNT2, CCSER1, CD109, CD22, CD27, CD274, CD34, CD36, CD40, CDC42BPA, CDH12, CDH13, CDH20, CDH4, CDH8, CDIN1, CDK14, CDKAL1, CDRT4, CDSN, CDYL, CECR2, CELF2, CELF4, CENPT, CEP112, CEP164, CERS6, CFAP299, CFAP44, CFAP61, CHD2, CHLSN, CHN2, CHRM3, CHST11, CHST8, CHUK, CIB4, CIPC, CLCN1, CLDN11, CLEC10A, CLIC4, CLNS1A, CLSTN2, CMIP, CMTM8, CMYA5, CNBD1, CNIH3, CNKSR3, CNOT11, CNPY1, CNTN4, CNTN5, CNTNAP2, COBL, COBLL1, COL11A2, COL13A1, COL14A1, COL17A1, COL21A1, COL22A1, COL24A1, COL25A1, COL4A2, COL4A3, COMMD10, CPE, CPEB4, CPNE4, CPNE9, CPS1, CRACD, CRB1, CREB5, CRIM1, CRIPT, CROT, CSGALNACT1, CSMD1, CSMD2, CSRNP3, CTDSPL, CTIF, CTNNA2, CTNNA3, CTNND2, CUX2, CWC15, CWC25, CWC27, CXCL13, CXCR2, CYP2B6, CYP2J2, CYSTM1, DAAM2, DAB1, DAPK1, DCC, DCDC2, DDX4, DENND1A, DGKB, DGKG, DHCR7, DHX16, DHX9, DIP2C, DLC1, DLG2, DLG5, DLGAP1, DLGAP2, DLX5, DNAH11, DNAH2, DNAH8, DNER, DNMT3A, DOCK1, DOCK4, DOCK5, DOCK8, DOCK9, DOK6, DPF3, DPH6, DPP6, DRAXIN, DSCAM, DSCAML1, DTWD2, DXO, DYNC1I1, DYNC2H1, DYNC2LI1, DYRK1A, DYRK4, DYSF, DZANK1, DZIP3, EBF2, ECHS1, EDARADD, EEPD1, EGFR, EGLN3, EHBP1, EHD4, EHMT1, EIF2AK1, EIF2B5, ELAVL2, ELMO1, ELOVL5, EMCN, EML6, ENOX1, ENPP2, EPDR1, EPHA5, EPHA6, EPHB1, EPHB2, EPHX1, ERAP2, ERBB4, ERC2, ERG, ERI1, ESF1, ESR1, ETS1, ETV6, EVC2, EXOC4, EYA1, EYA4, EYS, FABP6, FAM107B, FAM110B, FAM114A1, FAM222B, FAM81A, FAR2, FARP1, FARS2, FAT4, FBXL7, FBXO47, FER, FEZ2, FGD4, FGF12, FGF5, FGFR1OP2, FGFR2, FGGY, FHIT, FHL2, FHOD3, FIP1L1, FKBPL, FLG2, FLI1, FLT4, FMN1, FMN2, FMNL2, FMO5, FNDC3B, FOCAD, FOXJ2, FOXN3, FOXP1, FOXP2, FRAS1, FREM1, FRMD3, FRMD4A, FRMD4B, FRMD5, FRMD6, FRY, FSTL5, FTO, GABBR1, GABRB2, GABRB3, GALNT1, GALNT16, GALNT17, GALNT18, GALNT2, GALNTL6, GAP43, GAREM1, GARNL3, GAS7, GASK1B, GBF1, GDAP2, GFOD2, GFRA1, GHRHR, GJA5, GLCCI1, GLCE, GLDN, GLIS1, GLIS3, GLP1R, GLRA3, GMDS, GNA14, GOLPH3, GPC5, GPC6, GPR141, GPR156, GPR183, GRAMD1B, GRAMD2B, GRHL2, GRID1, GRID2, GRID2IP, GRIK1, GRIK4, GRIN2B, GRIP1, GRK5, GRM1, GRM3, GRM7, GRM8, GSG1L, GTF2IRD1, H2AC4, H2AC6, HACD1, HACD4, HBE1, HBG2, HDAC9, HDC, HEBP2, HECTD4, HECW1, HERC3, HFE, HIP1, HIVEP1, HIVEP3, HK1, HLA-DPB1, HLA-DRA, HMCN2, HMGB1, HPSE2, HS3ST2, HS3ST3A1, HS3ST4, HSD17B4, HSPA1L, HUS1, ICA1, ID3, IDH1, IER3, IGF1R, IGF2BP2, IGFBP7, IL12RB2, IL23R, IL2RA, IL5RA, IL7, IMPG1, INPP4B, INPP5A, INSC, IQCJ-SCHIP1, IQGAP2, IRAK2, ISM2, ITGB6, ITPR1, ITPR2, ITPR3, JAKMIP1, JAM2, JAZF1, JCAD, KALRN, KAZN, KCNAB1, KCNG2, KCNH1, KCNIP1, KCNIP4, KCNJ3, KCNJ5, KCNMA1, KCNMB2, KCNQ1, KCNQ2, KCNQ3, KCTD1, KCTD16, KDF1, KHDRBS2, KIAA0825, KIAA1217, KIAA1958, KICS2, KIF16B, KIF17, KIF21A, KIF24, KIF26B, KIRREL1, KIRREL3, KLHL22, KLHL36, KMT2B, KRABD1, KSR2, L3MBTL3, L3MBTL4, LAMA1, LAMA2, LARGE1, LDB2, LDHC, LDLRAD4, LHFPL3, LIFR, LIMCH1, LINGO2, LIPA, LIPC, LMNTD1, LMO1, LNPK, LNX1, LOXL1, LPCAT1, LPP, LRBA, LRCH1, LRFN2, LRIG1, LRMDA, LRP1B, LRP3, LRRC4C, LRRK2, LRRTM4, LSAMP, LTBP1, LUZP2, LVRN, LY6G6F, LY86, LYPD6, LYSMD2, MACF1, MACROD2, MAGI1, MAGI2, MAL2, MALRD1, MAP3K13, MAP3K20, MAPK8, MAPK9, MAST4, MCAM, MCC, MDC1, MDGA2, MDN1, MECOM, MED12L, MED13, MEIS2, MESP2, MFAP3, MGAT5, MGAT5B, MGLL, MICA, MKLN1, MN1, MNAT1, MOB3B, MOGAT2, MPI, MPZL1, MROH2A, MROH9, MRPL33, MRPS22, MRPS6, MSI2, MSR1, MTFR1, MTHFD1L, MTHFD2L, MTHFR, MTMR7, MTSS1, MTUS2, MUC22, MUL1, MYH11, MYH13, MYH9, MYLK, MYO16, MYO18A, MYO18B, MYO1D, MYO1H, MYO3B, MYO5B, MYO7B, MYRIP, NAALADL2, NALCN, NALF1, NAPA, NAT1, NAV1, NAV2, NAV3, NBEA, NCAM1, NCAM2, NCKAP5, NCSTN, NDUFAF6, NECAB2, NECTIN1, NEDD4L, NEDD9, NEK10, NEK11, NELL1, NEO1, NEU1, NEURL1B, NFIA, NFIB, NFKBIB, NIPSNAP2, NKAIN2, NLGN1, NLRP14, NLRP2, NLRP9, NMNAT2, NOS1AP, NOSTRIN, NPAS2, NPAS3, NREP, NRG1, NRN1L, NRP1, NRXN1, NRXN3, NSG2, NSMCE2, NTF3, NTM, NTRK3, NUAK2, NUTF2, NXN, OBSCN, OGDH, OPCML, OR1Q1, OR2B3, OR4D6, OR5A1, OR5V1, OSBPL10, OSBPL3, P4HA3, PAK5, PALLD, PALM2AKAP2, PAPLN, PAPPA, PARD3B, PARP12, PARVA, PATJ, PAX5, PCBP3, PCDH15, PCDH7, PCDH9, PCLO, PCNX2, PCOLCE2, PCSK5, PCSK6, PDAP1, PDE10A, PDE11A, PDE1A, PDE1C, PDE3A, PDE4B, PDE4D, PDE7A, PDGFRL, PDK4, PDLIM2, PDSS2, PDZD2, PDZRN3, PEX13, PEX3, PEX6, PFDN1, PGCKA1, PHACTR2, PHACTR3, PHF12, PHF21B, PHLPP1, PHRF1, PIBF1, PIEZO2, PIGS, PIK3C2G, PKD1L1, PKHD1, PKNOX2, PLA2G4C, PLAG1, PLCB1, PLCB4, PLCE1, PLCG2, PLCL1, PLCL2, PLD5, PLEKHA1, PLEKHA5, PLEKHA7, PLEKHG1, PLEKHH2, PLXDC2, PLXNA2, PLXNA4, PLXNC1, PMS1, PNKP, POMT2, POU5F1, PPARGC1B, PPFIA2, PPIE, PPM1H, PPP1R18, PPP2R2B, PPP2R5D, PRDM16, PRDM2, PREX1, PREX2, PRICKLE2, PRKAG2, PRKCA, PRKCE, PRKCH, PRKD1, PRKG1, PRKN, PRLR, PRMT3, PRMT8, PRR5-ARHGAP8, PRR5L, PRRC2B, PRSS23, PRUNE2, PSD3, PSKH1, PSORS1C1, PSORS1C2, PTCHD4, PTGER3, PTH2R, PTPN5, PTPRD, PTPRG, PTPRM, PTPRN2, PTPRO, PTPRS, PTPRT, PXDN, PXDNL, PZP, RAB31, RABGAP1, RAD51B, RAD9B, RAI14, RALGAPA2, RALGAPB, RALYL, RANBP10, RANBP17, RAP1GAP2, RAPGEF4, RARB, RASGEF1B, RASGEF1C, RBAK-RBAKDN, RBFOX1, RBFOX3, RBM47, RBMS3, RBPJ, RCAN2, REC114, RELN, RELT, RFC3, RFLNA, RGS5, RGS6, RGS7, RHOJ, RHOU, RICTOR, RIMBP2, RIN3, RINT1, RIPOR2, RIT2, RMDN2, RNF11, RNF111, RNF13, RNF130, RNF150, RNF220, RNF5, RNFT2, ROBO2, ROR1, ROR2, RORA, RP1L1, RPH3A, RPH3AL, RPS6KA2, RPTOR, RSF1, RTKN2, RTN4, RUNX1, RYR2, RYR3, SACK1G, SALL1, SAMD12, SAMD4A, SARS2, SBSPON, SCAMP2, SCARF2, SCMH1, SCML4, SCN2A, SCUBE1, SDK1, SDK2, SDR16C5, SDS, SDSL, SEC13, SEMA3A, SEMA4D, SEMA5A, SEMA6D, SERF2, SERPINB9, SETBP1, SETD1B, SETX, SEZ6L, SFRP4, SFT2D2, SGCD, SGCG, SGCZ, SGK1, SGMS1, SGSM1, SH2B3, SH3RF1, SH3TC2, SHANK2, SHISA6, SHISA9, SHMT1, SHTN1, SINHCAF, SIPA1L1, SKIC2, SLAMF7, SLC12A8, SLC13A3, SLC15A1, SLC15A5, SLC16A10, SLC17A1, SLC17A3, SLC22A10, SLC22A16, SLC24A3, SLC25A37, SLC25A4, SLC26A9, SLC27A6, SLC28A1, SLC28A3, SLC30A10, SLC35D4, SLC35F3, SLC38A9, SLC39A11, SLC43A2, SLC4A4, SLC66A2, SLC6A3, SLC8A1, SLC8A3, SLC9A2, SLC9A9, SLCO1B3, SLIT1, SLIT2, SLIT3, SLMAP, SMAD3, SMARCA2, SND1, SNTG2, SNX19, SNX29, SOBP, SORBS1, SORBS2, SORCS1, SORCS2, SORT1, SOX5, SPAG16, SPATA13, SPATA17, SPC24, SPECC1L, SPNS3, SPOCK1, SPTB, SRGAP1, SRGAP3, SRPK2, SSBP3, SSR3, ST6GALNAC3, STAC, STAU2, STIM1, STK3, STK32A, STOX2, STX8, SUGCT, SULT1E1, SULT2B1, SV2B, SVEP1, SVIL, SYN3, SYNC, SYNE1, SYNE2, SYNGAP1, SYT1, SYT3, TAB1, TAF5, TAFA1, TALDO1, TAP2, TARBP1, TASP1, TBC1D5, TBC1D9, TBCK, TBXAS1, TCEANC2, TCF19, TCF7L2, TCHP, TDRD9, TEAD1, TEKT5, TENM2, TENM3, TENM4, TENT5A, TFDP2, TFPT, TG, TGM4, THBS2, THRB, THSD4, THSD7B, TIAM2, TINAG, TLE1, TMEFF2, TMEM108, TMEM131, TMEM132B, TMEM132C, TMEM132D, TMEM192, TMEM217, TMEM273, TMEM51, TMEM9, TMTC1, TMTC2, TNFRSF10A, TNIK, TNRC18, TNS1, TNS3, TOX, TP63, TPD52, TPH2, TRAF3, TRAF5, TRAPPC8, TRAPPC9, TRDN, TRIM10, TRIM15, TRIM2, TRIM22, TRIM26, TRIM31, TRIM38, TRIM5, TRMT9B, TRPM3, TRPM8, TSBP1, TSEN2, TSHZ2, TSPAN9, TTBK1, TTC9, TTI2, TTK, TTLL11, TUBGCP2, TUSC3, TVP23C, TVP23C-CDRT4, TYW1, UBASH3B, UBE2H, UBE3D, UFC1, UNC13C, UNC5C, UNC5D, UPB1, UQCC2, USH2A, USP12, USP13, UVRAG, VARS1, VAV3, VDAC2, VEGFC, VIT, VPS13C, VWA5A, VWA8, VWC2, WASF3, WDR27, WDR3, WDR64, WFDC1, WFS1, WLS, WNT11, WNT3, WSCD1, WWOX, XIRP2, XKR4, XPO7, XRCC4, XYLT1, ZBTB16, ZBTB18, ZBTB20, ZBTB7C, ZC2HC1A, ZC3H12C, ZDBF2, ZFAT, ZFHX3, ZFP37, ZFPM2, ZHX2, ZKSCAN8, ZMAT4, ZMIZ1, ZNF165, ZNF184, ZNF311, ZNF385D, ZNF391, ZNF416, ZNF439, ZNF441, ZNF511, ZNF608, ZNF652, ZNF746, ZNF800, ZNF804B, ZSCAN16, ZSCAN31, ZYG11A
